Paper: PMC2745693
Gene lists read by software from the paper's tables and supplementary files (Rummagene). Names were converted to human gene symbols, whatever the organism studied; row order is not kept.

Column: 1471-2105-10-S9-S6-S4.doc-0-ESG
Caption: unbiased optimization methods and can generate a larger network (Suppl. Table 3 (Additional file **4**)  Additional file 4Supplementary Table 3 – The predicted GEMs of 117 significant "LP-ESG" linkages based on optimal parameters (Ts)  Click here for file
Genes (46): KAT7, KAT6B, CBX6, BAZ2A, MBD2, SMARCC2, HDAC9, SMARCD1, HDAC3, PHLDA2, CBX1, MBD3, PRDM2, SMARCD2, SMARCA1, HDAC6, SMYD3, BAZ2B, SMARCA2, CBX7, KAT8, HDAC5, DNMT1, HAT1, HDAC1, MBD1, HDAC2, SUV39H1, SMARCA4, SMARCA5, MBD4, CBX5, SMARCAL1, CBX4, HDAC7, CBX3, DNMT3A, SMARCE1, MECP2, KAT6A, DNMT3B, CTCF, HDAC4, SMARCC1, EHMT2, SETDB1

Column: 1471-2105-10-S9-S6-S8.doc-0-Symbol
Caption: in the identification of ALL with poor prognosis [46]. Supplementary Table 5 (Additional file **8**)  Additional file 8Supplementary Table 5 – Robust GEMs and ESGs Predictive of Leukemia Relapse  Click here for file
Genes (53): GBP2, TPX2, CEP70, TUBB, C11orf21, TCF4, LTBR, FOXP1, NCAPH, KIF4A, IGFBP7, BUB1, GOLGA8G, HK2, DBN1, WIPI1, PIK3CB, LGALS1, PLXNC1, MKI67, S100A4, SEPHS1, SPAG5, DNMT3A, SHCBP1, KIF11, CDC45, FEZ2, COL5A1, POLE, CCNB2, LYN, CXCR4, MME, SMARCA4, PLCB1, MYH10, ZWINT, CBX5, ANP32E, ZNF273, ZNF675, SALL2, TOP2A, H2AZ1, MAD2L1, KIF20A, ALDH7A1, NINJ1, LEPROT, NUSAP1, NPR3, ATP8B4

Column: 1471-2105-10-S9-S6-S3.doc-0-ESG; 1471-2105-10-S9-S6-S13.doc-0-ESG
Caption: expression in VEO that would yield a small network (Suppl. Table 2 (Additional file **3**)  Additional file 3Supplementary Table 2 – Thirty-three significant "LP-ESG" linkages contributed by corresponding GEMs (parameter T = 200)  Click here for file
Genes (23): CBX6, HDAC4, PHLDA2, HDAC9, SMARCA2, HDAC7, SMYD3, DNMT3A, CBX7, BAZ2A, KAT7, MBD2, CBX5, KAT6B, DNMT3B, PRDM2, HDAC6, HDAC5, BAZ2B, CBX1, SUV39H1, MECP2, SMARCA4

Column: 1471-2105-10-S9-S6-S2.doc-0-Associated_Genes
Caption: Genes – ESGs (Suppl. Methods (Additional file 1) and Suppl. Table 1 (Additional file **2**)  Additional file 2Supplementary Table 1 – The eight categories of epigenetic key terms and their corresponding 71 epigenetic seed genes  Click here for file
Genes (22): HDAC5, ASH1L, SMARCB1, SMARCD3, HAT1, SETDB1, CBX6, ZBTB33, HDAC1, SMYD3, PRDM16, PRDM10, DNMT1, DOT1L, SMARCA1, SUV39H1, BAZ2A, MBD1, KCNQ1, PRDM2, EHMT1, MECP2

Column: 1471-2105-10-S9-S6-S2.doc-0-Associated_Genes_1
Genes (22): SUV39H1, PRDM16, HDAC5, MECP2, BAZ2A, DNMT1, SMYD3, HDAC1, CBX6, ZBTB33, SMARCE1, ASH1L, SMARCA1, KCNQ1, PRDM10, DOT1L, EHMT1, SMARCB1, SETDB1, PRDM2, MBD1, HAT1

Column: 1471-2105-10-S9-S6-S2.doc-0-Associated_Genes_2
Genes (16): HDAC6, CBX7, DNMT3A, KAT8, PRDM11, HDAC11, SMARCC1, MBD2, CBX2, SMARCE1, EHMT2, SUV39H2, SMARCA2, IGF2, BAZ2B, PRDM4

Column: 1471-2105-10-S9-S6-S2.doc-0-Associated_Genes_3
Genes (15): PRDM11, EHMT2, KAT8, PRDM4, SMARCA2, SMARCC1, HDAC11, MBD2, BAZ2B, CBX2, DNMT3A, SUV39H2, CBX7, IGF2, HDAC6

Column: 1471-2105-10-S9-S6-S2.doc-0-Associated_Genes_4; 1471-2105-10-S9-S6-S2.doc-0-Associated_Genes_5
Genes (12): PHLDA2, KAT7, HDAC2, SMARCC2, HDAC7, MBD3, DNMT3B, CBX8, CBX3, PRDM5, SMARCA4, PRDM12

Column: 1471-2105-10-S9-S6-S2.doc-0-Associated_Genes_6; 1471-2105-10-S9-S6-S2.doc-0-Associated_Genes_7
Genes (11): DNMT3L, SMARCA5, CBX4, CTCF, HDAC3, PRDM8, MBD4, HDAC9, KAT6A, SMARCD1, PRDM13

Column: 1471-2105-10-S9-S6-S2.doc-0-Associated_Genes_8; 1471-2105-10-S9-S6-S2.doc-0-Associated_Genes_9
Genes (9): PRDM14, DIRAS3, KAT6B, MBD5, CBX5, SMARCD2, PRDM9, SMARCAL1, HDAC4
